Paper: PMC4561473
Gene lists read by software from the paper's tables and supplementary files (Rummagene). Names were converted to human gene symbols, whatever the organism studied; row order is not kept.

Column: 13059_2015_750_MOESM1_ESM.xlsx-Top_150-Unnamed_1
Genes (126): ABCB9 ADAM11 ADAMTS16 ADAP1 AGER AGRN AK1 ALDH6A1 AMN ANKRD13B ARF1 ARHGEF1 ARL3 ARMC5 ATG4D ATP2A1 ATXN7L3B BAIAP2L2 BHLHE41 BLOC1S3 C6orf136 CALR CAMTA1 CARM1 CCDC149 CD36 CDC42EP4 CDK13 CFLAR CHLSN CHRAC1 CITED2 CNPY4 CNTROB COL1A1 COL26A1 DCBLD2 DHX29 DNAJC22 EIF3H ENOX2 EPB41L4B EVX1 FAM20C FBXW7 FUT7 GALNT1 GPC2 GTSE1 H3C6 HCN4 HMGB2 ICAM5 IL12RB1 IL34 JAG1 JMJD8 KIF20B KLK15 LMNA MAPK8IP2 MAPRE3 MBNL1 MMP11 MRC2 MRM1 MVK NENF NPEPL1 NRG1 NRXN2 OTUB2 PCDH9 PCYT2 PHF19 PLCH2 PLEKHB1 PNISR POF1B PRKAR2A PRX PTCRA PWWP2B RAB3A RASAL3 RBM17 RBMS3 RIF1 RNASET2 RNF207 RPP25 RUNX1 SARDH SCN2B SCNN1A SEMA7A SERGEF SEZ6L2 SHISA4 SIGLEC8 SIN3A SIRT5 SKAP2 SLC35F3 SMOX SMTNL2 SPN SURF2 TFR2 TFRC TGFBR3 TLCD3B TMUB1 TNFRSF10C TNK2 TNPO2 TRARG1 TRIM62 U2AF2 UNC13C ZCCHC3 ZDHHC4 ZNF205 ZNF503 ZNF574 ZNF628

Column: 13059_2015_750_MOESM1_ESM.xlsx-70_Top_670-CNPY4
Genes (536): A4GALT ABCB9 ABHD16A ACAP1 ACSL1 ACY1 ADAM11 ADAM19 ADAMTS16 ADAP1 ADARB1 ADGRD2 AGER AGFG2 AGRN AIMP2 AJUBA AK1 ALDH3B1 ALDH6A1 ALDOB ALKBH4 AMIGO3 AMN ANK1 ANK3 ANKRD13B ANKRD23 AP2A1 APOC2 APOL2 APOL4 APP ARF1 ARF3 ARHGAP33 ARHGEF1 ARHGEF19 ARL3 ARL6IP6 ARMC5 ARMC6 ARMC9 ARMCX3 ARSD ASB12 ASH1L ASPH ATAD3C ATG4D ATP1B3 ATP2A1 ATP2A3 ATP2B2 ATP2C2 ATXN2L ATXN7L3B AVL9 B3GNT5 B4GALNT4 B4GALT1 BAIAP2L2 BBOF1 BCKDHB BCL2 BHLHE41 BIN1 BLOC1S3 BOC BORCS6 BPNT2 BRD2 BRF1 C11orf86 C1orf122 C3orf18 C6orf136 C6orf62 CADM4 CALR CAMTA1 CAPN1 CAPS CARD11 CARM1 CASR CATSPERH CCDC149 CCDC22 CCDC71 CD36 CD44 CD47 CDC42 CDC42EP2 CDC42EP4 CDK13 CEP192 CEP350 CFAP410 CFAP65 CFC1 CFLAR CHCHD10 CHCHD5 CHRAC1 CHRD CHRNE CHST13 CIMAP1B CITED2 CITED4 CIZ1 CLDN6 CLEC11A CLIP1 CLSTN3 CMC2 CNTROB COL1A1 COL26A1 CORO1B CPEB3 CPT1C CRH CRYGD CTBP2 CTC1 CUL4A DAPK3 DCBLD2 DCUN1D5 DDX54 DENND5B DERL1 DERL3 DGCR6L DHX29 DLGAP4 DMPK DNAJC22 DUX1 ECE1 EEF2K EIF3H ELAVL3 EMC7 EML2 EMSY ENOX2 EPB41L1 EPB41L4B EPN2 ERF ESR2 ESRRG ETNK1 EVX1 EXTL3 FAM171A1 FAM20C FAM76B FBLL1 FBXW7 FEZ2 FGF18 FKBP6 FOXA2 FOXP3 FUS FUT7 FXR1 FXYD2 GALNT1 GBE1 GDF2 GJC2 GLI1 GLUL GNAS GNG10 GPAM GPATCH8 GPC2 GPR26 GPRC5C GPX7 GRAP GRM8 GSE1 GTPBP1 GTSE1 GYG2 H2AZ2 H3C6 HACD1 HDHD3 HMGB1 HMGB2 HMX1 HNRNPA1 HPR HS6ST3 ICAM5 IFRD1 IL12RB1 IL34 INTS6 IRX3 ITPRIPL2 JAG1 JMJD1C JMJD8 KANSL1L KAZALD1 KCNC3 KIAA1614 KIF20B KLK15 KLK4 KMT5C KREMEN1 KRIT1 KRR1 KRT8 KYNU LAMA1 LANCL2 LATS1 LEF1 LGALS2 LGI1 LGR5 LHB LIFR LIN37 LMNA LMO2 LRATD1 LRCH4 LRG1 LRRFIP1 LSM2 LSMEM1 LTB LTBP3 LTBP4 LTK MAN2A1 MAP2K3 MAPK8IP2 MAPK8IP3 MAPRE3 MAST1 MAST2 MAZ MBNL1 MCL1 MED13L METRN MEX3A MGAT3 MMP11 MPDZ MRC2 MRM1 MTMR9 MUC1 MVD MVK MYBL1 MYLK4 MYO7B MYOZ2 MYPOP NACC1 NBEA NDUFS1 NENF NEU4 NFATC4 NMNAT1 NOP53 NOX5 NPEPL1 NPHP3 NR2F6 NRG1 NRXN2 NUCKS1 NYX OGFOD3 OLFML2B OR2H2 OSBPL5 OSM OTUB2 OTULINL PACSIN3 PAM PAWR PCBP2 PCDH9 PCDHA10 PCGF2 PCGF5 PCYT2 PDE4A PDE6B PDE7A PDIA2 PDLIM7 PFDN4 PFKFB2 PHF19 PHPT1 PHYHD1 PIGQ PIK3R2 PKM PLCH2 PLEKHB1 PLEKHG5 PNISR PNPLA2 POF1B POLR2J2 PPFIBP1 PPIA PPP1R14B PPP1R14C PPP1R3B PPP2CB PQBP1 PRDM8 PRKAA1 PRKAG2 PRKAG3 PRKAR2A PRKD2 PRNP PRX PSD PSG9 PTAFR PTCRA PTMS PTP4A2 PTPA RAB1A RAB3A RAB5C RAD21 RANBP1 RANBP3 RANGRF RARB RASAL3 RASL10B RASSF3 RBAK-RBAKDN RBBP8NL RBL2 RBM17 RBMS3 RCE1 RCOR2 REG3A RETNLB RHAG RHEB RHPN1 RIF1 RNASET2 RNF151 RNF207 RPL18 RPP25 RPS6KA5 RTN2 RUFY3 RUNX1 RUNX3 S1PR2 SAA1 SAMD4A SAMM50 SARDH SART1 SAV1 SCAMP1 SCN2B SCN8A SCNN1A SCP2 SEMA7A SERGEF SERPINF2 SEZ6L2 SFRP5 SFTPC SFXN2 SHISA4 SHROOM1 SIGLEC8 SIN3A SIPA1L3 SIRT5 SKAP2 SLC11A2 SLC19A1 SLC20A2 SLC25A5 SLC2A4RG SLC35F3 SLC38A10 SLC39A8 SLC6A19 SLC7A1 SMCHD1 SMOX SMTNL2 SNAPC2 SNX8 SOBP SOCS3 SOX15 SPATS2L SPEN SPI1 SPN SRARP SRF SRSF11 SSC5D SSH1 ST14 STBD1 STRADB SURF2 SUZ12 SYNGR1 SYNJ2 SYNPO2 SYT12 TAB1 TBKBP1 TCF3 TECRL TECTA TEPSIN TFCP2L1 TFR2 TFRC TGFBR3 TIA1 TIGD5 TIMMDC1 TLCD3B TMEM11 TMEM132A TMEM176B TMEM184A TMEM220 TMEM63A TMPRSS13 TMUB1 TNFRSF10C TNFRSF1A TNFSF12 TNK2 TNPO2 TOX3 TPD52L3 TPI1 TPPP TRARG1 TRIM62 TRPV6 TSC22D1 TSC22D4 TSPAN10 TSPAN12 TSPAN9 TSPYL1 TTBK2 TTC17 TTC3 TWF1 TXLNG U2AF2 UBALD1 UBE2J2 UBIAD1 UBTF UFSP1 UNC13A UNC13C UPB1 USP35 UTP11 VAMP2 VGF VMO1 VSTM4 VWA1 WDR33 WSB1 XKR6 YPEL4 ZBTB10 ZBTB43 ZCCHC3 ZDHHC24 ZDHHC4 ZDHHC7 ZFPM1 ZG16 ZMYM3 ZMYND10 ZNF205 ZNF444 ZNF503 ZNF552 ZNF574 ZNF592 ZNF609 ZNF628 ZNF638 ZNF683 ZNF689 ZNF697 ZNF710 ZNF771 ZSWIM8 ZSWIM9

Column: 13059_2015_750_MOESM1_ESM.xlsx-AD_prior_biomarkers-Unnamed_3
Genes (83): AARS1 ACTB BIRC6 CALM3 CCDC106 CIRBP CNOT4 COX6B1 CRYZL1 CYBA CYP2J2 DDX23 DENND2D DNAJC13 DNAJC7 DNHD1 EIF1AX ELOA GAPDH GFOD1 GOLGA8A GPN3 GRB2 GSPT1 GUSB GZMA HDAC1 HPS4 IGFBP7 IL2RB KDM3A KDM5C KIF13B LXN LYSMD3 MAP1S MARCHF1 NGDN NXF1 PATZ1 PDE4A PEBP1 PEPD PFDN5 PIEZO1 PLEC PPHLN1 PTP4A2 RAD17 RAMAC RBM19 RBM39 RNF166 RNF31 RPF1 RPSA S100A6 SCNM1 SCRIB SELENOM SH3BGRL SH3BGRL3 SIDT2 SKAP2 SMARCA2 SOWAHD SRSF5 SSNA1 SUB1 SYTL3 TACC1 TARDBP TCF12 TCOF1 TMEM106B TMEM127 TNF TNKS2 TTC14 UBE3A UBE4B UBL3 XPO5

Column: 13059_2015_750_MOESM1_ESM.xlsx-AD_prior_biomarkers-Unnamed_6
Genes (82): AARS1 ABHD14A ABHD6 ACVR2B ARPC1B ATRAID CAND1 CCNDBP1 CCP110 CD160 CDC25B CDK5R1 CEP192 CNOT4 CRTC3 CSNK1A1 CST3 CXCR4 DLX2 DNAJA1 DNHD1 EIF3M ELP5 ENY2 FAHD2A FBXO7 FIZ1 FSTL3 GFOD1 GGT5 GNPTAB GOLGA8A GOLGA8B GZMA IDE IGFBP7 ISG20 ITGB1 KAT7 KIF21B KLRB1 LARS1 LDOC1 LUC7L2 LXN MAP4K1 MARCHF1 MC1R MDM4 MTRF1L NKTR NMT2 NSD3 PCNP PIGH PRPF6 PSENEN PTGDR PYROXD2 RAD54L2 RASSF1 RBM17 SEC24D SELENOM SH3BGRL3 SIPA1L1 SLC12A9 SNCA SORL1 TBC1D2 TCERG1 TMEM127 TMEM179B TRA TSEN2 TTC14 USP21 YIPF1 ZCCHC9 ZFP36L2 ZMAT3 ZNF207

Column: 13059_2015_750_MOESM1_ESM.xlsx-AD_prior_biomarkers-Unnamed_10
Genes (149): AHSA1 AIF1 AK2 AKAP17A ALOX5 APBB3 ARHGAP9 ATP5ME ATP5MF ATP5PF ATP5PO ATP6V1E1 BEX2 BOLA3 BTF3 BUD31 CACNA2D4 CALML4 CBX3 CD3D CDKN1B CEBPB CETN2 CETN3 CHMP4A COMMD1 COX17 COX6A1 CR1 CWC15 DBI DICER1 DNAJA1 EEF1B2 EEF1D ENY2 GDPD1 GIMAP7 GTF2B GTF2H5 HSPE1 HYCC2 IDS IFFO1 IGBP1 IL10RB ING3 ISY1 ITGA3 KARS1 KCTD21 KLF6 LATS2 LDHB LPP LSM3 LSM5 MACROH2A1 MAN2A2 METTL5 MKNK1 MRPL21 MRPL22 MRPL27 MRPL33 MRPL35 MRPL39 MRPL51 MRPL55 MRPS17 MRPS18C MRPS21 MRPS33 MYBPC3 MYL6 NDUFA1 NDUFA9 NDUFS5 NFAT5 NGDN NME1 NPEPL1 NRBP2 NSMCE1 NUDT1 PAX7 PCBP1 PDLIM7 PFDN5 PGS1 PIK3CB PLEK POMP PPP4R3A PRDX1 PRMT1 PSMA3 PSMC2 PSMC3 PTPRE PWP1 RAC2 RBM23 RBMS1 RELL2 RGS19 RPA3 RPF2 RPL11 RPL21 RPL32 RPL36AL RPL6 RPS12 RPS24 RPS25 RPS27A SARNP SIRPG SNRPB2 SNRPD2 SNX27 SOD1 SP140 SPIDR SPN SSB SSBP1 STX16 TBCA TCEAL9 TCIRG1 THYN1 TMSB10 TOMM7 TRAPPC4 TXN TYK2 UBE2G1 UCHL3 UFC1 UQCRB UQCRH USP34 UTP14A WASHC3 ZFP36 ZMAT2 ZNF746

Column: 13059_2015_750_MOESM1_ESM.xlsx-AD_prior_biomarkers-Unnamed_13
Genes (37): AHSA1 AK2 AKAP17A APBB3 ATP5MF CACNA2D4 CDKN1B CETN2 CHMP4A COX17 DICER1 GDPD1 IDS ING3 KARS1 LSM3 MACROH2A1 MRPL51 NDUFA1 NRBP2 PCBP1 PGS1 PLEK POMP PWP1 RELL2 RGS19 RPF2 RPL36AL RPS27A SARNP SIRPG SPIDR STX16 UBE2G1 UQCRB UTP14A

Column: 13059_2015_750_MOESM1_ESM.xlsx-AD_prior_biomarkers-Unnamed_17
Genes (10): ANKRD49 BCL2A1 CEP162 CLEC2B GALNT3 JAK2 ROCK1 TNNI3K VCAN ZNF267

Column: 13059_2015_750_MOESM1_ESM.xlsx-AD_prior_biomarkers-Unnamed_21
Genes (15): ABCA7 APOE APP BIN1 CD2AP CD33 CLU CR1 EPHA1 MS4A4E MS4A6A PICALM PSEN1 PSEN2 TREM2
